Source: Rummagene, which extracts columns of genes from supplementary tables. Genes are given as human symbols even where the study used another organism, and not in the table's order.

Genes (160): DRP2, TXNDC2, CPSF1, PSMD11, TNK2, PTPRD, SPEF2, CACNA2D2, CCDC73, CDK5RAP3, WTAP, NAT10, ZNF284, UBL4A, SMARCA5, EXOC8, ATP2C2, WIPF2, ZBTB34, GABRE, DIO3, GNG13, LDLRAD4, TTBK1, HSPA6, POLR2E, HNRNPA0, WNT9B, TKTL1, PTK2B, JAM2, MTMR1, RBM3, SSC5D, NISCH, CRNN, CLIP1, DRC11, FBXO17, RAI2, N4BP2L2, IGSF1, NIBAN2, FAM3A, SLC49A3, SEPTIN7, MAD1L1, ANKS3, SSC4D, GOLT1A, CIP2A, AHNAK, MTA3, FHIP1B, ZMYM3, BRD4, DPRX, PAICS, PGM5, RNF144A, ACSS3, ZNF691, MVP, H2AP, CNGA2, PXN, TNRC6A, FAM124B, SIPA1L2, ARMCX6, NRP2, MYL6, CSMD3, NCOR2, GXYLT2, THADA, COL15A1, LTBP1, HIVEP1, GOSR1, PTH2R, SLC47A1, GATD1, FGF18, SLC25A23, GALNT1, USP51, GRIN3A, DAAM2, DDX54, TOX3, DIAPH2, LRIG3, STAP1, WDR6, OSBP, PANK4, STARD8, PIK3C2A, PABPN1L, ZSCAN18, CD99L2, DHRS7, SLC16A14, TBC1D25, NADSYN1, PLXNB3, TRA2A, RHOF, DOCK11, KATNAL2, NKX6-1, IGDCC4, IQUB, RIMBP2, VWCE, DPF3, CCNB3, ATP8B2, CCDC91, RUNX1T1, NAP1L2, CHD1L, CNTROB, SVEP1, SHROOM4, CLIC4, ZNF502, HERC2, MPRIP, IBTK, ABCF3, NLRP5, BEX2, MB21D2, ITM2A, CUX2, PDCD11, HSP90AB1, NCAPG, RAB41, NFXL1, RTL5, KLHDC3, HACD3, ZBED4, MYCBPAP, MYO3B, CLTCL1, SMOX, MAGEB2, PPDPF, AMMECR1, NUP214, CERS4, ARHGAP29, ATP1B2, TULP3, PYGB, TMEM59
Column: 41431_2019_362_MOESM1_ESM.docx-3-Supplementary_Table_4_Gene_level_evaluation_of_candidate_genes
Caption: exome sequencing failed to identify a known cause, we further assessed the exomes of **2**  Supplemental Material

Genes (13): ZFHX3, EDEM3, SLC7A8, MED24, CPZ, IFT81, RASA3, LAMA5, USP45, KCND1, FBRS, UBR4, PLXNA3
Column: 41431_2019_362_MOESM1_ESM.docx-6-Supplementary_Table_7_High-confidence_candidate_genes
Caption: exome sequencing failed to identify a known cause, we further assessed the exomes of **2**  Supplemental Material

Genes (10): LAMA5, MED24, FBRS, SLC7A8, CPZ, EDEM3, ZFHX3, PLXNA3, UBR4, RASA3
Column: 41431_2019_362_MOESM1_ESM.docx-13-Supplementary_Table_10_KEGG_REACTOME_pathways_of_high-confidence_candidate_genes
Caption: exome sequencing failed to identify a known cause, we further assessed the exomes of **2**  Supplemental Material

Genes (6): ZBED4, FZD2, AMMECR1, IFT81, BRD4, LZTR1
Column: 41431_2019_362_MOESM1_ESM.docx-15-Supplementary_Table_12_Description_of_previously_reported_high-confidence_medium-confidence_candidate_genes; 41431_2019_Article_362.nxml--Gene
Caption: exome sequencing failed to identify a known cause, we further assessed the exomes of **2**  Supplemental Material

Genes (1009): IARS2, SLC20A2, ABCD4, KLLN, GDNF, AUH, MYH3, TRPV4, KCNJ10, CUL4B, LARGE1, WNT5A, POLG, AP4B1, EIF4A3, IBA57, PTEN, HES7, LMX1B, CHRNB1, EBP, SMARCB1, ALG1, ERCC3, SLC25A13, COG1, AASS, MVK, PHGDH, IGF1, TRH, GPD1, COL9A2, DHODH, WNT1, MOCS2, MMP13, PITX2, ABCB6, MASP1, AGRP, NR1I3, PCCB, OBSL1, PDHX, FAR1, AVPR2, MAP2K2, COL2A1, NPHS1, AAAS, KCNJ11, B3GALT6, TRIM32, IGHMBP2, NKX2-5, CTSA, PAPSS2, MPL, EHMT1, GNPAT, IGF2, CEP57, PEX26, DNAJC19, SOX2, ZBTB24, SERPINA2, CTCF, NOG, PEX13, NOTCH1, PHEX, MPLKIP, STEAP3, NDUFS8, GATA6, ATP8A2, PDE4D, EPCAM, NRAS, AKT1, PHOX2B, DST, SPRTN, TP63, PYGL, SLC12A1, DYNC2H1, ORC4, TTC7A, OSTM1, LARP7, ZBTB16, BBS2, PTHLH, STING1, RNF168, ABHD5, TBX5, NT5C2, BLM, XYLT1, BRCA2, RPS26, ADAMTS2, SMARCE1, PDGFRB, GK, KDM6A, FLNB, GP1BB, SLC5A5, BBS7, PEX6, DUOXA2, NOTCH2, PUF60, COL6A2, RAPSN, PEX5, LMNA, ORC1, GUSB, NLRP3, CLP1, COL11A2, SLC4A4, DTD1, STAT3, HSD17B4, SUMF1, HPRT1, SNAI2, TECPR2, CFC1, DPYD, SMAD4, BTK, B3GLCT, PEX3, NPHP3, WFS1, KISS1R, PDE3A, CA2, THRA, IFT172, HMGA2, PORCN, AP4E1, ATM, BRF1, NIPBL, COLEC11, IFT43, CCN6, CHSY1, RIT1, NPRL2, PIK3R1, GJB4, IFT140, COA8, PSMC3IP, COL1A1, PSMB8, MAF, CRIPT, FTO, RORA, RPGRIP1L, DGUOK, IL21, CYP11B1, WDPCP, FBXL4, PET100, BDNF, IDH1, HESX1, GH1, TBX3, MKS1, HARS2, SDHD, GALNS, EP300, CHD7, CC2D2A, NUBPL, GNPTG, PLP1, ZFP36L1, PEX10, TSHB, SLX4, HFE, ASL, HMOX1, HSD11B2, BMPR1A, SCO1, COX20, RAF1, SLC35C1, AGPS, PKLR, ERCC6, PCCA, HYAL1, ALDH3A2, RAD21, RPS19, CYP11B2, KIF5C, ELOVL4, HCCS, ALDH18A1, ARSL, PEX14, TRPS1, MMP2, DHCR24, KIF22, KNL1, LINS1, TFAP2A, NAT8, PAX8, INPPL1, TRAPPC2, ANK1, FGFR2, ALPL, VPS53, INS, RAB23, SECISBP2, DHCR7, SIM1, TBC1D20, NR0B1, TPM2, EPB42, RPS6KA3, ABCB11, SLC19A2, COX14, ELAC2, CYP21A2, ATP6V1B1, IHH, CASP8, RAB33B, SPR, PAX1, MARS2, MAGEL2, PEX2, FUCA1, RUNX2, FGD1, POLE, PRPS1, DDHD2, BMPR1B, MCPH1, MATN3, SDHC, RIPK4, MTR, RET, FAM20C, NHP2, NOP10, CPLANE1, SLC5A2, CPAP, CNTNAP2, EYA1, RDH11, NDUFA10, COX10, KMT2D, CASK, ANTXR1, TGM1, BUB1B, KLF1, PDE8B, IFT27, ZFP57, TPO, EFTUD2, KDM5C, NKX2-6, ACTG1, SDCCAG8, PNPLA2, FSHR, STIM1, ENPP1, PAX6, MKRN3, LEPR, ABCG5, NOTCH3, MED12, IFITM5, ZMYND11, CDKN1C, TERT, TUBGCP6, LARS2, ABCB7, CDIN1, DNA2, ARID1B, VPS13A, GRM1, FANCB, PIEZO2, ABCB4, CTLA4, CA8, MAN2B1, RPL15, DLX5, CDK5RAP2, ARL6, UBR1, HDAC8, SC5D, MOCS1, RTTN, TACO1, CREBBP, FBN1, NIN, NDUFA1, ARVCF, FANCA, GNAS, GDF1, SERPINH1, SALL1, NDUFS6, NEXMIF, ABCA12, ORC6, NSDHL, CLCNKB, BBS1, COL9A3, PNPLA6, ROR2, STAT1, FCGR2B, PTH1R, SMC1A, POMC, HCFC1, KANSL1, BBS12, SP7, SMOC1, RNASE12, DUOX2, SRY, SLC39A13, STAT5B, G6PC1, SLC34A3, TMCO1, ALOXE3, TGDS, BMPER, RAB3GAP1, SMPD1, HLA-DQB1, DLL3, FAM111B, ASXL1, KAT6B, PEX19, LIFR, PHF6, MTFMT, RFT1, KCNJ2, EXOSC3, NBN, TNNT3, NPHP4, EDN3, FOXRED1, ALX4, FARS2, HYLS1, TMEM237, SLC29A3, SMARCAL1, SPART, RIN2, HNF1B, EPHX1, WWOX, ZMPSTE24, STK11, TBX6, LMBRD1, MT-CYB, AGL, PMM2, ERCC5, DYNC2I2, SALL4, RPS17, NDUFAF2, ARG1, FAM111A, NDUFB3, NDUFS4, BMP1, SRCAP, ATP6V0A2, RAB18, POLR3B, COL11A1, SHOC2, RTEL1, GJB3, ESCO2, CHRNG, MCM4, DPYS, MGAT2, ERCC2, BRIP1, SLC16A1, ARX, EMG1, SLC2A2, CYP4F22, NDUFAF6, TMEM67, ACAN, ERCC8, GNA11, PTDSS1, ARSB, TNFRSF11A, CNGB3, DSG1, JAG1, LHX4, PITX1, ADAMTS10, ZEB2, SLC26A4, INVS, CERS3, GJB6, VDR, PEX16, PGM1, ASPM, C12orf57, TNNI2, CLPP, AGK, MBD5, DMXL2, NODAL, GLI3, TTC8, CDC6, COL5A2, TINAGL1, PPOX, PALB2, SLC4A1, PCNT, UQCC2, DNMT3B, GHR, CEP63, DDR2, SHH, TAB2, PLEKHM1, CCBE1, MT-CO3, GTF2H5, PDX1, EXT1, IQCB1, ZBTB20, RBM8A, SOS1, TACR1, FIG4, B4GALT7, LIPN, ATP7A, COL10A1, HDAC4, KIF1A, SERPINF1, COL1A2, NDUFA11, ACP5, TSFM, CEP135, TRMT10A, PTPN22, GLE1, SETBP1, POLR3A, TRAPPC11, FTCD, NDUFS2, RAD50, KIF11, IFT80, CHST14, WNT7A, SKIC2, B3GAT3, CLCN5, MCM9, EFNB1, PAX2, ARHGAP26, WDR81, RNASEH2A, SMC3, FAT4, RNF216, SLC7A7, MEF2C, SHOX, SELENON, NSUN2, PPARG, NDUFB9, HSPG2, MT-CO1, BPNT2, LEMD3, PCYT1A, GDF6, PHKA2, WRN, HRAS, WASHC5, ZFPM2, ELN, NDUFA12, CCDC8, FANCE, BRCC3, TBCE, SURF1, PGM3, NRTN, KRT5, NDUFS1, PSPH, CBL, CTSK, PRKDC, NDUFAF5, FGF17, IFIH1, SMS, DNASE1, PCNA, CTNNB1, SCN9A, GUCY2D, GFM1, NR3C2, MRPS22, COMT, RECQL4, EHHADH, AMPD2, SMARCA4, PLOD3, LTBP3, LBR, FERMT1, BBS9, POU1F1, PIGL, NDN, TP53, LHX3, FGFR3, CYP19A1, ALX3, SLC26A3, UCP3, FGF23, TSHR, IFT122, SKIC3, KIFBP, ATRX, DYNC2I1, IL2RG, UBA2, NBAS, PDE11A, HOXD13, GORAB, COL27A1, USB1, PHC1, CKAP2L, ASCL1, NF1, GBA1, GAN, SLC25A15, IGF1R, IGBP1, SPINK5, KRAS, CD96, RBM28, SLC35D1, CTNS, TTI2, SGCE, ZDHHC15, L1CAM, DEPDC1B, PEX7, RNASE3, RSPH9, ATRIP, SLC17A5, SNRPN, ABCG8, RPL11, CDH15, ZBTB18, NKX3-2, DPP6, BANF1, CYP2R1, SH3PXD2B, HIRA, SNRPB, ERCC4, PEX12, CUL7, AGA, RBM10, STIL, SPTA1, RAB3GAP2, CTC1, SLC6A8, TREX1, MESP2, CLCN7, FANCF, TMEM70, ADAMTSL2, PIGO, ECEL1, NPR2, P3H1, RYR1, CEP290, BUB3, RPS29, GLIS3, GCK, MRPL36, SBDS, EXT2, RPS7, IDUA, ATPAF2, NDE1, ACTB, BUB1, KMT2A, AP4S1, PNPT1, BBS10, PLEC, FANCI, SOST, RAD51C, MMP14, CCDC28B, COMP, LTBP2, SOX11, PYCR1, FANCD2, ASAH1, FKBP10, ECE1, MC4R, YARS2, ADRB2, ACACA, GJA1, ADSL, TXNL4A, LFNG, PUS1, EVC, PGAP3, CLMP, WT1, TMEM165, HADH, DYM, DKC1, SAT1, OTX2, SMARCA2, HCRT, ZNF335, STS, SLC38A1, CDH3, NSD1, KIF2A, ADAMTS17, GRHL2, G6PC3, WASHC4, STAMBP, GHSR, KIT, CANT1, UQCC3, LAMTOR2, IYD, MLYCD, GDF5, TUBB4A, FGFR1, RSPH4A, PROP1, ZNF81, MT-CO2, FANCL, WDR19, NALCN, HMGB3, MLXIPL, STRA6, EIF2AK3, STX16, SATB2, MAP4K2, CENPE, LRBA, CASR, NR0B2, THRB, MPV17, CCNQ, NDUFA2, SH3D19, ATR, GYS2, ERBB2, CYB5R3, RBBP8, PQBP1, RNF213, CAV1, NFIX, COL9A1, AMER1, LIAS, NR5A1, SEC23A, BMP2, RAB40AL, PTF1A, OFD1, INSR, PTPN11, STAC3, HNF4A, PEX11B, ATP8B1, CRTAP, SIX6, G6PD, RFX6, PGK1, IDS, TGFB3, SLC37A4, CHCHD10, ATP6V0A4, NIPAL4, ERCC1, NDUFAF3, GRIA3, MYH8, MOGAT2, FGF10, TBX15, GPC6, NDUFAF1, RPL26, RPS24, CHRNA1, ALDOA, ADNP, PNPLA1, POC1A, MYCN, WDR62, FASTKD2, TCTN3, MT-ND5, NDUFA9, DCX, PPIB, WDR35, SF3B4, SAR1B, GLI2, TMEM216, TG, KIF7, TBX1, OPA3, TTC21B, MT-ND6, FANCC, SDHAF1, AARS1, NSD2, PEX1, ARTN, GHRHR, EPG5, UROS, SLC10A2, BBS4, GLB1, SNAP29, TRNT1, SDHA, TAT, NDUFS7, GTPBP3, NKX2-1, TWIST1, BBIP1, TGFB1, MYH7, PHKG2, FANCG, AUTS2, GPR143, ABCC8, GLYCTK, MALT1, NEU1, FANCM, MBTPS2, COL3A1, WWTR1, ELP1, COX6B1, VPS13B, CDT1, EVC2, BMP15, BBS5, TRIM37, MECP2, SIL1, SLC6A19, NDUFS3, MMP9, SCRIB, NAA10, SEMA3E, PSAT1, SOX3, CDAN1, PRKAR1A, BRAF, PDE6D, MPZ, COL7A1, DOK7, CEP164, GJB2, MCTP2, ATP5F1A, SCN4A, TRIP11, WRAP53, HDAC6, SUCLA2, SFXN4, UFD1, GLA, DOLK, CTDP1, SDHB, BCS1L, USP9X, GSC, OCRL, TINF2, CDSN, EDNRB, RPS10, MGP, DNAJC3, COX7B, ALMS1, ROGDI, ZNF592, TNFRSF11B, PHKB, WDR73, GNPTAB, VLDLR, PLOD2, SHROOM4, MKKS, GATA1, BCOR, AFF2, RPL5, AP1S1, NDUFV2, DDX11, HERC2, PNKP, UROC1, CHRND, SOX9, IKBKG, FOXE1, CYP27B1, DYNC1H1, ANKRD11, TBX22, LRP5, UROD, CHST3, OGDH, SLC39A4, NDUFAF4, NDST1, FGF8, THPO, RAI1, RARB, PLK4, NPHP1, TSPYL1, ARID1A, AQP2, RBCK1, MAP2K1, FLNA, LZTFL1, COL5A1, TNFSF11, SLC26A2, SLC34A1, STT3B, NLRC4, PIK3CA, ALOX12B, JAGN1, NDUFV1, DCHS1, BRCA1, CEP152, MYO5B, RPL35A, KCNJ1, ZC4H2, GMPPA, MT-ND1, SUCLG1, GNRH1, COX15, FLVCR2, ZNF674, KRT14, GATA4, LMBR1, SPINT2, PDGFB
Column: 41431_2019_362_MOESM2_ESM.xlsx-GrowthGenes-Growth_associated_genes_from_HPO_MedGen_and_OMIM
Caption: Supplemental Tables

Genes (204): SMOX, CUX2, NAT10, PAICS, ZFHX3, PDCD11, TNK2, MED24, DRP2, MTMR1, RIMBP2, DAAM2, FZD2, HERC2, MAD1L1, ABCF3, SVEP1, DIO3, RNF31, PGM5, LAMA5, EDEM3, ZNF446, ZNF691, PLXNB3, ZNF449, LZTR1, TKTL1, DPF3, SSC4D, TNRC6A, NIBAN2, CRNN, DPRX, NISCH, ARHGEF40, HSPA6, NRP2, PANK4, RAI2, SLC16A14, GATD1, PTPRD, MXRA5, CCDC120, ANKS3, PTPRU, CACNA2D2, SLC38A3, GOLT1A, VWCE, USP45, WIPF2, STAP1, ITM2A, H2AP, KLHDC3, HSP90AB1, GREB1L, JAM2, WTAP, ZNF502, DRC11, FGF18, NLRP5, SLC25A23, ARHGAP29, SMARCA5, NADSYN1, ZNF284, UBL4A, COL15A1, ITIH6, LTBP1, SFI1, SIPA1L2, RBM3, CCDC73, IGDCC4, NKX6-1, CIP2A, MYL6, FAM135B, PLXNA3, ADGRB3, MVP, WNT9B, CSMD3, HACD3, KIF18A, PDZRN3, AHNAK, CNGA2, CDK5RAP3, PPDPF, DHRS7, HKDC1, CPZ, IFT81, PYGB, SLC7A8, CHD1L, CLGN, ACSS3, TOX3, TTBK1, ATP8B2, KCND1, BEX2, HNRNPA0, GABRE, DENND4B, HIVEP1, SEPTIN7, ROS1, ATP1B2, GNG13, GRIN3A, MTA3, CLIC4, GALNT1, CNTROB, MYH7B, NFXL1, N4BP2L2, RNF144A, SLC49A3, TULP3, PIK3C2A, BBOF1, CD99L2, FBXO17, CPSF1, SPEF2, MDGA2, PTH2R, FAM124B, DOCK11, RASA3, RUNX1T1, PXN, USP51, PSMD11, DNAH17, TRA2A, FAM3A, ZFC3H1, PHF20, MB21D2, OBSCN, GXYLT2, ZBTB34, RAB41, USP24, DDX54, MAGEB2, AMMECR1, DIAPH2, WDR6, CLIP1, FBRS, SLC47A1, TXNDC2, CCNB3, NAP1L2, IBTK, ZBED4, KATNAL2, OSBP, GOSR1, STARD8, PTK2B, MACF1, LDLRAD4, ZSCAN18, MPRIP, UBR4, NCAPG, BRD4, MYCBPAP, SHROOM4, SSC5D, TMEM59, IQUB, CCDC91, CERS4, MYO3B, IGSF1, CEP76, ATP2C2, RTL5, SRPX, ARMCX6, RHOF, CLTCL1, LRIG3, NCOR2, NUP214, HOOK3, THADA, FHIP1B, POLR2E, PABPN1L, EXOC8
Column: 41431_2019_362_MOESM2_ESM.xlsx-Variant_Level_Trio-Gene
Caption: Supplemental Tables

Genes (21): CIP2A, BBOF1, PIK3C2A, WTAP, ZNF691, POLR2E, NLRP5, RBM3, MYH7B, PSMD11, IGDCC4, KCND1, NCOR2, KATNAL2, USP24, MACF1, KIF18A, FBXO17, PDZRN3, IQUB, ATP2C2
Column: 41431_2019_362_MOESM2_ESM.xlsx-Variant_level_Splice_Sites-Gene
Caption: Supplemental Tables

Genes (838): KLF3, CS, GATAD2A, PDE10A, NHEJ1, RAB18, DCAF8, TMEM106B, NUSAP1, CTU2, ASTN2, TRIB1, CSH2, NME2, SPRY4, WWC2, AOPEP, SIPA1L3, WWP2, SBNO1, METTL8, CD86, CDKN2C, CCDC91, TTLL4, CPN1, RPL34, ZFAT, FRYL, RFC1, CPZ, ZNF638, NUCLEOLIN, GIPC2, COPA, TFCP2L1, FARP2, PNPT1, CDC16, RMP64, LRRC37B, NUDT3, COL24A1, ZBTB4, CCND1, MAFB, TAF2, RGMA, UHRF2, WASHC3, AKR1C1, CNTLN, KDM6B, PEA15, SCMH1, SLBP, ZFHX4, DCBLD1, KBTBD2, ARSG, KCNE2, IHH, WNT3, CYSLTR2, HHIP, FRS2, IGF2BP3, CFAP61, UTP6, PAPPA2, SLF2, SDCCAG8, ZNFX1, MLXIP, FOLH1, LOXL2, PRKG1, ADAMTS19, EIF2AK3, INSM1, NFATC4, CCDC66, VILL, PGBD1, PNKD, MAP2K4, H1-10, PLAG1, FLI1, STAU1, TCP11, SALL1, SHOX2, PSD2, NOG, ZBTB38, VIL1, MTOR, TUT7, ZNF311, BTN2A2, SV2A, PTPN14, CSH1, FBXW11, NIPBL, KLHL42, ZNF165, PHF20, NUMB, TULP4, PPM1B, MARK3, PAH, XRCC1, TMBIM1, KRT33A, PDIK1L, COL15A1, KLF11, TLE3, GHSR, ATP2B1, CASQ1, SMIM43, BCL6, EXOSC9, HOMEZ, SLC12A2, NME1, H2AC12, RIBC2, TECPR2, ZNF366, ATP13A2, SPRY2, CDK2AP1, CFAP65, MYO9B, H2AC13, DNM2, KCNQ1, CCNA2, ZSCAN31, ADGRD1, IGF2BP2, THBS2, RWDD3, HOXB3, PAN2, SLC16A9, RFT1, FANK1, LACTB, MOS, SOX5, LHX3, OIP5, ADGRF4, MCTP2, DEDD2, NDUFAF1, H2AC14, THADA, TMC3, PTP4A2, NCSTN, PHACTR2, DOCK3, WNT5A, H2BC17, MICA, FOXD2, DLEU7, RSRC1, SPPL3, RTF1, H2BC13, BSX, LRRC36, ISL1, CAMKMT, ADAMTSL3, LYN, HLA-B, GCC2, CCDC3, RPL5, FMO5, TAFA1, RNF44, LUZP1, SNAP47, SH3PXD2A, CDKN1B, MIEF1, CCNF, MRTFB, PLEC, STC2, SLIT3, TMEM263, NPPC, B3GNT7, SMCHD1, CD2AP, FBXW8, GRK5, ZC3H11A, JMJD4, ATP6V1E2, B3GNT8, BOD1, TRIM25, SPATA33, UHRF1, PRRX1, COIL, PEX19, SLC35D4, GNA12, ANAPC13, SHCBP1L, LAMC2, CCDC50, MC3R, PDLIM4, OTUD4, TP53, MEF2C, C2CD4A, SLC25A13, STARD13, TBXT, SCARA3, ADAP2, COL9A2, ADAMTS10, TASOR, SMOX, TMEM100, ZMIZ1, ADCY9, ECM2, ADAM28, PPARD, H1-4, LYPLAL1, HLA-G, AFAP1, PTPRG, SERPINE2, NFKBIA, B4GALNT3, PCGF5, MC4R, LCORL, EPB41L2, RPS21, PKN2, ZRANB3, ASCL2, H4C11, DMP1, PEX16, FUBP3, PTPDC1, SLC39A13, S1PR2, NCAPG, ATAD5, LRIG3, VGLL3, TMEM74, SLC7A1, CAMK2D, TMEM176A, CDK6, ZKSCAN8, GDF5, SMAD6, ARIH1, SMARCA5, AKR1A1, TOX, SLC25A21, HES7, DOT1L, ACOT11, TNS1, POLR1F, CFDP1, JAZF1, RHOD, MIB1, MAPK3, SLC35D1, ADGRV1, CENPW, BHLHE40, TNFSF12, ZNF76, EDN3, SLC23A3, SP3, PSMD13, KCNRG, OSR1, SCAPER, STAT1, SLC25A37, SOX9, TRPS1, PRKCZ, CRADD, IGF1, HPR, ERC1, PLCD4, OR2S2, PAPPA, UBD, SAMD9, OLFM3, PDE8A, ACBD4, PSMB3, GRB2, MIMS2, ARID1B, EZH1, HSP90B1, ERGIC2, OTUD7B, TRIM27, WDR26, FAM81A, KLHL24, GLI2, L3MBTL3, MOXD1, KLF12, MYPN, NOP58, QSOX2, PSORS1C2, ATF7IP, GCKR, CYP19A1, ZNF391, LIN28A, HRH1, ABT1, PVRIG, ID4, H1-5, PLEKHA1, MAP3K3, NFE2L3, CYTH1, TOP2A, SPON1, GJD3, FAM8A1, CTBP2, AURKA, VPS13C, CLOCK, RAF1, PSMC3, POMC, EPB41L1, PPIF, TEAD1, GH1, BNC2, STARD3NL, PCTP, CAPZA1, ETV6, CCDC47, WNT4, FN1, INSR, PPIL6, CHCHD7, C17orf67, LTBP1, HSD17B13, AMY2B, RBL2, BCKDHA, UBN1, DAB2, SMPD2, H2BC15, BMP2, SERPINH1, H2AC17, ZNF184, ENPP2, DTL, BTN3A1, H4C6, SUCLG2, DNM3, H3C11, MSRB3, DIS3L2, BMP6, H2AC16, PIP4K2B, C14orf39, OR5M9, RFLNA, TRIM13, BANF2, GPC5, RASA2, CREB5, RBBP8, PRSS48, LTK, RBL1, CIAO3, PCSK1, PML, SLC22A3, TCF19, ATP5MC2, SMAD3, PRKCA, RDH14, EFEMP1, EML4, LTBP2, INTS7, GAP43, SMIM29, SDR16C5, FILIP1, ANTXR1, OR2B2, PEBP4, CYTL1, NACA2, NSD1, GLCCI1, MAML2, HDLBP, MFHAS1, CPSF2, SLC17A2, COL6A1, ZBTB24, FGF18, ADAMTS3, ZNF462, STK36, GNAS, LATS2, RPS20, FLNB, BTN2A1, FBN1, SLC38A2, FBLN2, RNF135, KCNK2, FGFR4, ZBTB20, CTNNB1, SPRED1, ITGB8, SLC9A1, ATXN3, TNP1, FOXL1, CRIM1, ZSCAN9, FBN2, KCNE4, APP, ANKRD13B, PPP2R2A, ANAPC10, BTN3A3, KCTD9, ADGRG6, CDK10, MED13L, TMEM38B, FSD1L, SMOC2, IGFBP1, ILF3, NPR2, GALR1, PEX2, TNPO1, BST2, FGFR2, FANCE, TAMM41, KIZ, MYT1L, POLR2B, KCNJ15, ZNF687, SAMD4A, LAMC1, RRAS2, GHR, H4C9, TBX2, GFPT2, STAT2, ACAN, H2BC14, ZRANB1, MPHOSPH6, ANP32E, EIF3H, PIK3R1, FKBP5, RORA, RNPC3, TRPC3, SLC22A4, ZNF652, DNA2, OR8U8, SPAG8, DNAJC27, UGT3A2, PHGDH, SPRYD7, VPS53, MIER3, FANCA, HABP4, CEP120, ITPKA, EDNRB, STAG1, HMGN4, IGFBP3, CATSPER3, PTHLH, LBH, XPA, CLPS, DYM, OGFRL1, COL11A2, DGKE, SH3GL3, ZSCAN16, HMGA2, IPPK, NPR3, TENT2, FCHO2, RAB28, CCND3, DCUN1D3, SMAD7, HMGA1, ANKS1A, NOA1, TENT4B, SLC30A10, GNPTAB, ATP5MC1, RREB1, ITPR3, TNS4, ANKFN1, WDR3, COLGALT2, NFIL3, ESR1, ABCA3, EXTL3, DET1, NSMAF, DNMT3A, NUCB2, TBX15, COL8A1, MYO1E, OPN5, HEXB, KY, H6PD, NHLH1, ADCY3, SEPTIN14, TNS3, CAPZB, HAGHL, DLC1, MYEOV, CRLF3, ALPP, ANO1, PRSS16, H4C13, PBX4, H2AC15, PPP3R1, ZCCHC24, ECE1, FAM53B, LRRK1, SPIN1, CABLES1, RMI1, NCOA7, ADAMTS2, LPAR1, DDX27, FOXO3, SEC16A, PSORS1C1, TGFB2, NT5DC1, AGXT, CWF19L1, PTCH1, H3C10, HMGN2, CTIF, CCNJ, CCNL1, CBX6, CEP250, PROCR, DAAM1, TMEM270, ANTKMT, FBLN5, PCSK5, SLC38A9, OSTN, CREBBP, ARHGAP21, PEX1, REST, DCBLD2, LOXL1, ARSL, OR2B6, GRB10, MYC, CDC42EP3, N4BP2L2, UQCC1, KCNJ16, MRPL42, BAHCC1, ZNF142, PENK, FADS1, ZNF678, POLN, POM121L2, SCUBE3, AXIN2, FBXO31, CNOT4, KCNJ12, TET2, HDAC11, GATAD1, CNPY2, CMIP, TGS1, ZNF536, MRPL23, ZEB2, SNAI1, ERVW-1, ADAMTS17, ZNF213, EZH2, ZKSCAN4, CRISPLD1, BCKDHB, AMZ1, PDE1A, ILRUN, PITX1, EDEM2, H1-3, AK9, ZNF367, CCDC88A, TPCN2, TEFM, CSMD1, ATF7, EIF4E2, DCST2, WDR35, AP4E1, GAL, NKAPL, BBS7, PAX9, ZAP70, ZHX2, CCNB2, MAX, VGLL4, AP3B1, TRA2B, MEAF6, CDC5L, ADAMTSL1, GSDMC, SYN3, CPED1, IGFBP4, SLCO1C1, SPTBN1, H2BC12, H2BC11, PRKG2, PDE3A, AIF1, PTPN9, TENT5A, RXRA, FANCI, ADAMTS6, PXDN, NEU3, RYBP, COL27A1, PKIA, SF3B4, SOCS5, BICRA, NUP37, SLC16A7, ZNF438, H4C12, SUPT3H, FAM151B, PDE11A, ARHGEF12, CD79B, PLPP1, TRIOBP, BMAL1, RAD51B, PRRC2A, NFIC, CEP192, FNDC3B, ARL14EP, GMDS, BCAS3, FERD3L, HLA-C, FOXF1, DEF6, MLN, COL11A1, SOCS2, INS-IGF2, NCKAP5, NUDT6, CREB3L2, NFATC1, VGLL2, CHD1L, CHD8, SPAG17, SAMHD1, CHSY1, CCDC57, H3C12, TBX18, CENPO, RASGEF1B, BTN1A1, TBX4, SSH2, FER, RUNX2, SLC22A5, TP53I13, PTPRJ, MFAP2, AMY2A, ZNRD2, RSBN1L, HLX, IGF1R, COPZ2, LIN28B, DDAH1, ZNF322, ZDHHC7, SUFU, GRM1, ITPR1, LMF1, CLXN, CLIC4, BCL7A, TARS1, PPA2, MEX3B, DIPK1A, VANGL2, CASKIN1, EXOSC5, H2AC11, DDX6, MACO1, TRIP11, ITIH3, THSD4, TSEN15, LRCH1, PDS5B, PCOLCE2, ZSCAN26, MTMR11, ZKSCAN3, GLIS1, NOSTRIN, CTDSP2, PXMP4, C5orf22
Column: 41431_2019_362_MOESM2_ESM.xlsx-GWAS-Gene_level_classification_Overview_of_GWAS_loci_for_human_height
Caption: Supplemental Tables

Genes (49): GTPBP1, CACNA1G, NUCB1, BAG3, MPP2, FUT2, IRF6, BAZ2B, GPR6, ATF6B, KIR2DL1, NEFM, LYPLA2, ARHGEF6, MYH10, MUC5B, COX6B1, ELF5, LAMB4, FLRT2, KCNJ14, LTBP4, AFF1, IL13RA2, HSP90AB1, ILK, LAMA1, DCTN2, COL2A1, AP2A1, HERC2, H1-1, COLQ, ENAM, NR2F6, GAS6, GTF3C2, DLL4, CP, B4GALT7, CELSR2, LRP1B, BTK, IGF2R, ATM, KRAS, HS3ST3A1, NPR2, HTR6
Column: 41431_2019_362_MOESM2_ESM.xlsx-Candidate_genes_Guo_et_al-Gene_level_classification_Candidate_genes_from_Guo_et_al
Caption: Supplemental Tables

Genes (49): DNAAF11, OSMR, RIMS2, RAI1, SUPT5H, DTX2, TRIM14, ZAN, SRCAP, PIGS, CGB1, TTN, NIBAN1, TAS2R9, UQCRC1, RNF40, ABCA12, NEMF, PAX8, RALGPS1, DHX33, KMT2C, SGTA, TTC3, SDS, PPFIA1, UGP2, PAH, ABCA13, WNT9B, RFC5, MMS19, WAS, RBBP8, PLEC, ATP11B, PDE3A, ACE2, MUC16, FCGBP, PCDH15, PLCG2, PYGB, WDR6, IKZF4, ACOT9, P2RY4, XPOT, KAT6A
Column: 41431_2019_362_MOESM2_ESM.xlsx-Candidate_genes_Guo_et_al-Unnamed_1
Caption: Supplemental Tables

Genes (49): WAC, NLRP4, DBF4B, CERKL, RIC1, PLEKHG1, NYNRIN, ZBED4, VPS13C, SSX7, THOC3, KLHL26, TTC31, RNF123, OGFOD2, BCORL1, MYCBP2, NOL6, LMTK2, AFAP1L1, ZNF710, SH3TC1, CUL7, ADGRV1, ZWILCH, BAIAP2L2, JADE3, NIBAN3, ZNF507, KCNT1, A2ML1, KIF14, MAGEE2, LRRC61, TTLL11, CCDC15, FAM111A, POU6F2, LUZP2, AHNAK2, PMFBP1, RALGAPA1, SACK1F, PKD1L1, MYPN, MOGAT2, GCC1, TMEM45B, SERINC2
Column: 41431_2019_362_MOESM2_ESM.xlsx-Candidate_genes_Guo_et_al-Unnamed_2
Caption: Supplemental Tables

Genes (26): GLS2, ANO5, VSIG1, RELL1, LRRC30, PIK3AP1, SV2C, DTWD1, WDR53, HECW2, MEAK7, PDXP, OBSL1, TMED6, CC2D1A, ABHD15, DELE1, GPKOW, COL6A6, NBEAL2, ZNF774, LRRC14B, C1orf141, RETREG2, PELI3, CPXM2
Column: 41431_2019_362_MOESM2_ESM.xlsx-Candidate_genes_Guo_et_al-Unnamed_3
Caption: Supplemental Tables

Genes (91): MTA3, NADSYN1, MED24, SMOX, HKDC1, DOCK11, SMARCA5, TNRC6A, FGF18, SFI1, NUP214, RHOF, PGM5, LTBP1, CCNB3, RNF31, NRP2, CLIP1, PTPRD, COL15A1, WNT9B, MAGEB2, NCAPG, PIK3C2A, VWCE, PHF20, LZTR1, MYL6, WDR6, HSPA6, CLIC4, LAMA5, STARD8, SEPTIN7, NKX6-1, IFT81, PTH2R, CSMD3, NCOR2, NAT10, NIBAN2, TKTL1, KIF18A, PTK2B, CEP76, PANK4, MAD1L1, FZD2, WTAP, STAP1, WIPF2, ACSS3, DPF3, CERS4, DDX54, PYGB, MVP, BRD4, ARHGAP29, LRIG3, THADA, UBL4A, TOX3, CUX2, RAB41, RUNX1T1, GNG13, USP45, IBTK, PDCD11, UBR4, MXRA5, PTPRU, GOSR1, POLR2E, DIO3, HNRNPA0, OBSCN, PAICS, HSP90AB1, PXN, RASA3, HIVEP1, MYH7B, PSMD11, TNK2, DNAH17, PLXNA3, CHD1L, IGSF1, ZFHX3
Column: 41431_2019_362_MOESM2_ESM.xlsx-STRING_interaction-Gene_level_classification_Gene_interaction_partner_from_STRING_based_on_known_growth_related_genes
Caption: Supplemental Tables

Genes (180): LZTR1, ARHGAP29, AMMECR1, HNRNPA0, ARHGEF40, LTBP1, CLIP1, SMARCA5, ARMCX6, SSC4D, ZFC3H1, DPRX, KLHDC3, DRC11, GOLT1A, CHD1L, SLC47A1, CSMD3, TTBK1, SEPTIN7, TNK2, NKX6-1, ZBTB34, ZSCAN18, UBR4, FGF18, CLTCL1, ATP2C2, CCDC91, DPF3, CDK5RAP3, FAM135B, THADA, RAB41, TNRC6A, ATP8B2, NLRP5, PXN, IBTK, PTPRD, TBC1D25, FAM3A, CPSF1, BBOF1, HACD3, DIO3, PTH2R, SLC49A3, ITM2A, GRIN3A, PAICS, PANK4, CNTROB, SLC16A14, MDGA2, HSPA6, ROS1, LDLRAD4, RTL5, PIK3C2A, TOX3, DRP2, MAD1L1, TRA2A, CERS4, GXYLT2, CCDC73, USP51, NIBAN2, PGM5, GREB1L, PLXNB3, PHF20, FHIP1B, MAGEB2, FBRS, CRNN, KATNAL2, KIF18A, NCAPG, LRIG3, HERC2, PDCD11, DHRS7, CACNA2D2, NADSYN1, SHROOM4, CLGN, PTPRU, ACSS3, BRD4, IQUB, PTK2B, NAT10, PSMD11, PDZRN3, STAP1, HSP90AB1, NUP214, CIP2A, JAM2, POLR2E, MTA3, FAM124B, TMEM59, PPDPF, H2AP, PABPN1L, WDR6, WIPF2, NRP2, SVEP1, ATP1B2, MB21D2, NFXL1, CD99L2, HKDC1, DAAM2, SLC25A23, ABCF3, IGDCC4, PYGB, MYCBPAP, ZNF502, DDX54, BEX2, GALNT1, NISCH, STARD8, RAI2, RNF31, WTAP, ZNF284, TXNDC2, GOSR1, OSBP, ANKS3, RHOF, N4BP2L2, RNF144A, HIVEP1, GATD1, FBXO17, MTMR1, ZBED4, CNGA2, MYO3B, SPEF2, GABRE, EXOC8, HOOK3, SSC5D, VWCE, NAP1L2, DOCK11, RIMBP2, RBM3, AHNAK, TKTL1, ZMYM3, DNAH17, SMOX, CUX2, COL15A1, TULP3, RUNX1T1, MYL6, MVP, ZNF691, GNG13, DIAPH2, SIPA1L2, WNT9B, IGSF1, CLIC4, NCOR2, UBL4A, SFI1, CCNB3, MPRIP
Column: 41431_2019_362_MOESM2_ESM.xlsx-Combined_Scoring-Gene
Caption: Supplemental Tables

Paper: PMC6777496
